Source: Rummagene, which extracts columns of genes from supplementary tables. Genes are given as human symbols even where the study used another organism, and not in the table's order.

Genes (289): APOC4, GAGE2C, APOC1, SLC18B1, SPANXA1, CFHR2, NR1I2, IL1B, CPS1, SAA2, SERPINA10, GPR183, NBR1, ABHD2, RMI1, NR1H4, EBLN2, ADRA1A, APOC3, IL1RAPL2, AFM, BHMT2, HGD, UROC1, VIRMA, HMGCS2, AGTR1, SERPINA7, CLRN3, DNASE1L3, PLG, CYP3A7, AKR1C2, TRIM10, GAGE4, COLEC10, F12, F2, CYP7A1, CFB, APOH, CYP2C18, ADH6, ALDOB, IDO2, F9, SERPIND1, TFR2, C4B, GNMT, CYP2D6, TM4SF4, DMGDH, NR0B2, GATM, NEK1, DCDC2, CYP3A43, SLCO1B3, SAA1, CRLF1, SERPINA3, COL4A4, GFI1B, ADH1B, HBM, C8A, APOA2, ANGPTL3, RNASE4, UGT2B10, FZD2, COX5B, CRYZ, KCNT2, SERPINA6, LIPC, AHSG, CYP3A5, CRP, CFH, SLC27A5, SERPINC1, DUSP9, SERPINA5, ASGR2, FGB, PON3, HP, EHHADH, ADH1A, LEAP2, AREG, NAT2, RIDA, MAT1A, A2M, PIPOX, CFHR3, SLC2A2, ORM1, RFXAP, NEDD4, GYS2, SLC4A1, PON1, AKR1C3, RDH16, HAO2, CYB5A, INHBC, CYP2E1, DHRS2, MT1H, MTM1, CTH, ITIH3, MASP2, FGA, KNG1, SLC22A1, PROC, C4A, HRG, TMPRSS6, PROZ, HPX, SERPINA4, APCS, BAAT, PLGLB2, NNMT, ALDH8A1, FABP1, SPTA1, BHMT, CPN1, CFHR1, SLC13A5, ADH1C, ACSM5, AFP, MTTP, MST1, C4BPA, PAH, A1CF, ALB, BCO2, FGL1, SPP2, HPD, SERPINA1, APOA1, CYP3A4, ACSM2B, APOM, ITIH1, SERPINF2, RBP4, C4BPB, SAA4, PCSK6, G6PC1, ANG, FOSL1, POLR3G, AGXT, APOB, ACADSB, ALAS2, SLC38A4, LBP, NR1I3, VTN, TAT, AKR1C4, PBLD, ITIH2, DPYS, CYP2B6, AZGP1, RAB26, CES1, CYP2A7, ZNF426, AQP9, SLCO1B1, SLC22A3, SLC25A47, AKR1D1, FMO5, C9, F11, PKLR, AOX1, PZP, NR5A2, ITIH4, CXCL2, TDO2, AJUBA, KDM8, KCTD9, MYPN, C8G, UPB1, ZXDB, HBZ, ORM2, SLC10A1, GC, GAGE7, AGXT2, FMO3, HEMGN, CXCL6, SULT2A1, HAL, ADH4, MT1G, HSD17B6, SEC16B, ASGR1, A1BG, HJV, GAMT, F13B, LECT2, MYBPC1, HPS3, CYP2J2, FRAT2, HPN, NR5A1, C3, FGG, HNF4A, DIO1, KHK, RHAG, PNLIPRP1, FETUB, CPB2, PPARGC1A, TF, GSTA2, SLC22A7, CYP4F2, AKR1C1, VIL1, SDS, HABP2, ABCA9, ABCC2, GLYAT, IL18R1, KLKB1, CD7, HPR, GSTA1, XIRP2, OAF, CHST3, OIT3, GAGE8, SELENOP, C8B, LRG1, AMBP, ZNF517, APOC2, ABAT, KRT10, SPANXA2, EPB42, CYP2C8, MAP7D2, UGT2B4, C6, HAO1, ACSS3, ARG1, C5, AGT, AADAC, SLC25A18, CYP2A6, CYP2C9
Column: mmc2.xls-Sheet1-Table_S1_Genes_preferentially_expressed_in_liver
Caption: many liver-specific genes were upregulated in day-12 compared with day-5 cells (Figure 1F and **Table S1**)  Table S1. Induction of Genes Preferentially Expressed in the Liver during Differentiation, Related to Figure 1

Genes (291): HPR, SLC4A1, ASGR2, BHMT, HBZ, BAAT, HJV, C8B, SPANXA2, FRAT2, SPP2, COLEC10, VIL1, APOC3, SERPIND1, SLC22A3, DCDC2, AKR1C1, DIO1, ZNF517, F11, ADH1B, APOM, CYP3A5, HPX, SLC38A4, ACSS3, RNASE4, CFHR1, FGB, MAP7D2, ARG1, PROZ, RHAG, GSTA1, C5, HSD17B6, CYP2E1, SERPINA1, APOA1, TMPRSS6, RMI1, HMGCS2, HPN, BCO2, KLKB1, A1BG, HAO1, CYP3A4, HRG, SERPINA5, TRIM10, LECT2, ABHD2, SLCO1B3, CES1, APOC4, CRLF1, F13B, GFI1B, PBLD, AFP, VIRMA, MYPN, PKLR, TM4SF4, GPR183, ANG, CXCL6, SULT2A1, SAA4, AGXT, FZD2, IDO2, ADRA1A, RAB26, ALDH8A1, AHSG, NR5A2, C4BPA, C8G, F12, HPD, ANGPTL8, PPARGC1A, KCTD9, TAT, LBP, CYP2A7, FOSL1, A2M, AKR1C3, CYP2C8, SLC10A1, SELENOP, RBP4, ITIH4, MT1G, RIDA, PZP, SLC18B1, NNMT, SLC2A2, VTN, TDO2, HABP2, RFXAP, CYP3A43, AGTR1, PON1, CHST3, ITIH3, COX5B, CRP, ZNF426, DUSP9, KDM8, GNMT, ARMH4, FETUB, AADAC, ITIH1, EBLN2, SPANXA1, CYP2C9, IL18R1, ALAS2, GAGE2C, C6, SLC22A1, ITIH2, ADH1A, HBM, FGL1, GAGE4, ANGPTL3, CYP2A6, GATM, C4BPB, NR0B2, APOB, GLYAT, SERPINA6, C3, SERPINC1, UGT2B4, CRYZ, GAGE7, SLC13A5, CLRN3, ACADSB, FABP1, MST1, ZXDB, PCSK6, GC, CYP2J2, AREG, RDH16, ALDOB, CFHR3, PNLIPRP1, FMO5, MTM1, AOX1, OIT3, APOH, GAMT, HPS3, SAA1, CYP2C18, UGT2B10, NAT2, A1CF, GYS2, NR1H4, ABCC2, CYP2D6, FMO3, TF, AZGP1, AFM, DPYS, F2, HEMGN, AQP9, PLGLB2, FGG, UROC1, AGT, AKR1C2, SERPINA4, INHBC, ORM2, ABAT, MAT1A, OAF, CPN1, UPB1, ADH1C, KCNT2, KHK, MTTP, ACSM5, XIRP2, AKR1D1, C9, SEC16B, IL1B, IL1RAPL2, GSTA2, CYP3A7, HP, NR1I2, C8A, SLC22A7, ABCA9, COL4A4, NEDD4, CYP4F2, CPS1, HGD, DHRS2, MASP2, MYBPC1, ORM1, GAGE8, SERPINA7, CTH, C4A, SDS, LRG1, CXCL2, G6PC1, FGA, ACSM2B, AMBP, LEAP2, CD7, EPB42, SLC25A47, CYB5A, CFHR2, POLR3G, CFH, HAL, ASGR1, C4B, DNASE1L3, NR1I3, SAA2, AGXT2, ALB, ADH6, F9, SLCO1B1, APOC2, AJUBA, NR5A1, HNF4A, LIPC, NBR1, SERPINF2, PON3, SLC27A5, APCS, CYP2B6, ADH4, PROC, AKR1C4, KNG1, EHHADH, MT1H, CYP7A1, SERPINA10, SLC25A18, CPB2, BHMT2, TFR2, KRT10, NEK1, PLG, APOC1, APOA2, SPTA1, HAO2, PIPOX, DMGDH, PAH, CFB, SERPINA3
Column: mmc3.xlsx-Sheet1-Table_S2_Genes_expression_in_HLCs_with_without_DENV_infection
Caption: See also Figure S5 and **Table S2**  Table S2. Liver Genes Expression in HLCs with or without DENV Infection, Related to Figure 6

Paper: PMC5031989
